Gene lists read by software from the paper's tables and supplementary files (Rummagene). Names were converted to human gene symbols, whatever the organism studied; row order is not kept.

Genes (11): CCL1, CCL17, CCL19, CCL2, CCL20, CCL25, CCL27, CCL3, CX3CL1, CXCL12, CXCL8
Column: cancers-13-05625.nxml--Chemokine
Caption: the factors they secrete. Many chemokines are involved in the process, as outlined in **Table 1**  Chemokines in melanoma: chemokines, their receptors, the cells on which they are expressed, and their pro- and antitumour functions in melanoma. Citations refer to preclinical studies that have determined the expression and role of chemokines and their receptors in a melanoma contextCXCR1CXCR2Tumour initiationTumour growth and survivalInnate cell recruitmentAngiogenesisInvasivenessCXCR3CXCR4CCR2CCR1CCR3CCR5CCR4CCR6CCR7CCR8CCR9CCR10CX3CR1

Genes (12): CCR1, CCR10, CCR2, CCR4, CCR6, CCR7, CCR8, CCR9, CX3CR1, CXCR1, CXCR3, CXCR4
Column: cancers-13-05625.nxml--Receptor

Paper: PMC8615762
